Paper: PMC5423893
Source: Rummagene, which extracts columns of genes from supplementary tables. Genes are given as human symbols even where the study used another organism, and not in the table's order.

Column: ncomms14023-s5.xlsx-Supplementary_Data_4-Unnamed_6
Caption: Supplementary Data 4Summary of N. ironsii genes
Genes (453): RARS1, POLR2D, HUWE1, UAP1, SEC62, PGM3, TRMT2A, PNO1, DVL1, RRS1, SUPT3H, ACP6, DHX16, PTPA, POLR2A, AK6, DARS1, GAPDH, TUBG1, LSM7, UNG, SRPRA, KARS1, CCT2, ACACA, SRP54, H2BC21, BRF1, RBX1, MCM5, MRTO4, DDX5, NOP58, MCM9, ALG13, ARFGAP1, ERCC6, RNMT, DDX49, CFL1, P4HB, PSMB7, PI4KB, SET, TBL3, ATP13A1, FBXW7, FTSJ1, RCL1, COPA, PGD, PSMD6, MCM8, CNOT4, PES1, FARSB, UBE2M, POLR2C, RIOK2, TRRAP, FCF1, FNTA, POLR2L, NCAPH, POLR3H, SEC24B, PUS3, EIF3I, POLR2K, NSA2, TUBB, RFC1, SKP1, EMG1, FARSA, NAA20, DPH2, EIF2A, SLC35H1, PSMB2, PIGW, AARS1, ATM, RRM1, DKC1, NMD3, YARS1, TSR3, PSMC2, VCP, GINS2, SEC13, USP7, DIS3, DNAJB4, TAF6, SEC63, UBE2G1, ITPA, RAE1, POLR2E, PPP4C, CDK7, DGAT1, PSMB3, GNPNAT1, PGLS, UGP2, G6PD, RAD54B, PSMD11, DHPS, YKT6, RCC1, RAD52, COPG1, PMS2, SMC4, POLR2F, MED31, DDX10, LSM1, PIGL, UFD1, PSMA1, RANGAP1, RACK1, PRPF8, DCAF13, RAB1A, NAT10, NHP2, PLAA, AURKA, UBE2G2, CNOT1, SEC61G, NAPEPLD, RHOA, TAF9B, UBA1, PSMD2, PTH2, DPH5, NEDD8, LARS1, POLR3F, CTU1, MSH2, EIF4A3, KTI12, EEF1A1, LSM2, CCT5, HM13, POLA2, CHD7, DDX6, PSMC4, PSMB4, TAF10, INTS11, FXN, POLR2I, PDHA1, NFYC, DPH6, CPSF1, PRKX, NOP2, GTPBP4, KRR1, BLM, CSTF2, MDN1, KIF22, HEMK2, TP53RK, POLR2J, DDX18, RUVBL2, RPA1, TGS1, TAF11, TBP, NSUN2, TTK, RAD51, ALKBH8, CARS1, NUF2, GSK3B, RPF1, DDX47, ORC1, TAF13, UTP23, CPSF4, RRM2, SMARCA5, PTGS1, PRUNE1, SMARCAL1, MRE11, PUS10, VARS1, VPS45, SELENOI, UBE2A, LSM4, RABGGTB, UBE2H, TRMT11, POLA1, TARS1, CDC20, EIF4E, EIF2S1, PSMA7, DCPS, DPM1, RAD50, DDX54, NOP10, COPB2, PDHB, CCT3, RTCB, PCYT1A, MBD5, MAK16, ERCC2, RNF121, DDX11, UBE2I, RPF2, RAB6A, TAF7, BMS1, PIGB, CCT6A, HSD17B12, PSMD14, GPI, DNAJC19, DHDDS, SMC3, SMC1A, NOL10, PSMC1, PSMB6, CCT8, EEF2, DNM1L, YEATS4, PSMA2, NDC80, POLR3A, NSUN5, YWHAE, HARS1, IMP3, OTUB1, PLK1, PSMB1, SSPN, ERCC4, ALG14, GSR, PIGV, PCNA, OLA1, MCM6, ELOC, TYR, CSNK2B, HSPA4, IARS1, BTAF1, NPLOC4, ELP3, APEX2, URM1, NSF, DCP2, RUVBL1, CDC27, GCLC, DNAJC2, KAT2B, CDH1, CNOT9, A4GALT, CHEK1, MPV17, UBE3A, EIF2S2, LAP3, MOCS3, AGXT, MLH1, ACTR5, DPAGT1, CCT7, DPH3, ARL2, PSMC5, CLEC14A, FEN1, TIMM50, GTF2H5, TOP2A, CPSF3, WDR82, RIOK1, TAF5, GTF2B, SMC2, SOD2, DDX3X, CTDP1, COPB1, CDC23, TCP1, PSMD7, CDK2, ERO1A, LIG1, TRMT61A, PSMA5, NCBP2, ABCE1, CPSF2, ARL5B, RAB11A, PIGO, TUBGCP2, OSGEP, SPCS1, DDX19B, SNU13, FNTB, POLD1, RBBP4, XRN2, DNAJC9, POLR2B, CCT4, IDE, HIRA, PSMA6, EIF5B, PIGK, UPF1, LSG1, PSMA4, SBDS, EIF6, EIF2S3, NIP7, CLP1, EXO1, CNOT3, TPI1, TAF1, PIGA, TOP3A, POLE, DOHH, TRMT10A, GRWD1, MED6, SEC61A1, EXOSC10, ANAPC10, TRMT1, PPIB, ERCC1, ADAT2, NUCLEOLIN, TFDP1, DNMBP, CDC7, KPNB1, GOLPH3, CDIPT, EIF5, SUPT4H1, CTDNEP1, PSMA3, MCM3, ALKBH1, ALG1, SUPT5H, PSMD1, EIF1, KAT8, PSMC6, MCM4, RPA2, POLR1C, ASCC3, AOX1, ITFG1, DNAJC21, PSMC3, E2F3, FDXR, EPRS1, ETF1, ANAPC11, POLR2H, PELO, CENPE, MNAT1, ATR, MCM7, POLR3K, ERCC3, GPD1, TRMT5, MUTYH, DHX15, NOP56, INO80, SSRP1, MSH6, SKIC2, RRP8, TAF2, CCNH, PSMB5, ORC2, DNA2, CNOT6, SYVN1, PSMD4, MCM2, WARS1, CKS1B, RAB5C, SPO11, POLR2G, KAT7, BUD23, RNASEH2A, DDX55, WDR46, XPO1, NARS1, POLR3B, RAN, IMP4
